Paper: PMC11739856
Gene lists read by software from the paper's tables and supplementary files (Rummagene). Names were converted to human gene symbols, whatever the organism studied; row order is not kept.

Column: CSSC-18-e202401463-s001.pdf-11-Ref
Genes (7): FAU, HTR1E, RPS25, RPS26, RPS27, RPS28, RPS29
